Paper: PMC5180413
Gene lists read by software from the paper's tables and supplementary files (Rummagene). Names were converted to human gene symbols, whatever the organism studied; row order is not kept.

Column: 12263_2016_543_MOESM1_ESM.docx-0-Official_gene_symbol
Genes (254): AAMDC ACACA AHNAK2 ALDOC ANOS1 APPL1 ARSJ ASNS ATG14 ATP2B4 ATP8B1 ATP9A ATXN7L2 BBOF1 BCR BEX2 CALU CAMTA2 CCND1 CCNE2 CCNG2 CDCP1 CDKN1A CDKN1C CDKN2B CDON CENPI CEP68 CHAC1 CHPF2 CLDN1 CLIC3 COCH COL9A3 CRIP2 CRTC3 CSDC2 CTDSPL DDAH2 DHCR24 DHCR7 DHRS13 DHRS3 DMD DNAJB9 DNAJC10 DUSP4 EEIG2 EGR1 EPAS1 EPHA7 EPPK1 EPS15L1 ERG28 ETV1 ETV4 ETV5 F2R FADS2 FAM13C FAS FASN FBXL2 FCMR FDFT1 FOSL1 FOXQ1 FZD8 GALM GALNT3 GATA6 GDAP1 GDF15 GEM GFPT1 GMCL2 GNPDA2 GRAMD2B GREM1 GRPEL2 GSK3B H2BC11 HINT3 HMGCR HOXA13 HOXC6 HR HSPA5 ID2 IDH1 IDI1 IFI44 IFIT2 IFT74 IGSF10 IL11 IL6R IL6ST INSIG1 ITPRIP JUN KCNQ1 KIZ KLF12 KLF3 KLF7 KLHL15 KRCC1 KRT19 LAMB3 LBH LDLR LETM2 LIMA1 LONRF3 LPIN1 LRBA LRIG1 LRRC8C LSS LXN MATCAP2 MED12L MEGF9 MEOX1 METTL16 MINDY2 MKX MMAB MOCS3 MSANTD2 MSMO1 MUC1 MYH10 MYO6 MYOCD NAA38 NANP NCBP1 NCEH1 NCKAP5 NDRG1 NEURL1B NIBAN1 NIPSNAP3A NPNT NT5E NTN4 NUFIP1 NUPR1 OBSL1 OLFML2A OSMR P4HA3 PAQR5 PCK2 PCSK9 PDE4B PDGFRL PEX1 PFKFB4 PGM3 PHGDH PHLDA1 PHLDB2 PHLPP2 PINK1 PLAC8 PLCZ1 PLD6 PLPP5 PPEF1 PPP1R21 PPP2R2B PRSS58 PRUNE2 PSAT1 PTAR1 PVR QSOX2 RASSF8 REEP1 RERE RFTN1 RGCC RGS2 RNF145 RP2 RSPO3 S100P SAMD11 SCD SDF2L1 SEC24D SELENBP1 SEMA3A SESN3 SIAE SIL1 SKAP2 SKIDA1 SLC16A6 SLC1A1 SLC2A13 SLC39A7 SNX21 SOCS6 SPRED1 SPRED2 SPRY2 SPRYD3 SQLE SREBF1 SREBF2 SSBP2 STC2 SYNC SYNPO SYTL5 TAB3 TAF1A TAFA2 TEAD2 THSD4 TMEFF2 TMT1A TNS3 TPBG TRAPPC13 TRIB3 TRIM6 TSHZ2 TSLIG2 TTC17 TUBA1A TUBE1 TXNDC11 UBE2J2 UBR5 UCP2 VEGFC XBP1 XK YPEL5 ZBED8 ZCCHC24 ZDHHC13 ZFX ZNF148 ZNF362 ZNF420 ZNF654 ZNF761 ZSCAN31
